Paper: PMC5857109
Gene lists read by software from the paper's tables and supplementary files (Rummagene). Names were converted to human gene symbols, whatever the organism studied; row order is not kept.

Column: 13059_2018_1401_MOESM6_ESM.docx-5-Locus
Caption: c Sustained p21WAF1/Cip1 expression results in decreased mono-ubiquitination of PCNA (mono-Ub). Immunoblots (IBs) in 9**6**  Tables S1. to S4. (DOCX 71 kb)
Genes (31): APEX1 BRCA1 BRCA2 CCNH CETN2 DDB1 DDB2 ERCC1 ERCC2 ERCC4 ERCC5 ERCC8 EXO1 GAPDH HMBS HMGN1 LIG3 MLH3 MNAT1 MPG NEIL2 NEIL3 OGG1 RAD23B RAD52 TDG USP7 XAB2 XPA XPC XRCC1
